Gene lists read by software from the paper's tables and supplementary files (Rummagene). Names were converted to human gene symbols, whatever the organism studied; row order is not kept.

Genes (589): SLC39A1 STMND1 MYOCD NANOS1 GIT2 GNAO1 RNF139 MAST4 LPP SLF2 CELSR1 ELOVL5 ZHX1 PIK3C2A SESN3 PHIP CDK18 LCP1 PRDM16 RGS2 PTH CLOCK TENM4 ZNF704 MORF4L2 OVOL1 GNAI3 NAA50 ADCY6 STK17A BSDC1 PURA FBXW11 PRRT3 PCNX1 FAM168A BRINP2 BMPR1B ARHGAP6 DDIT3 ZNF667 SORT1 ZFC3H1 CTNND1 JMJD1C ARHGEF3 ANKIB1 FRMPD4 STMN2 FKBP7 RDH10 SOX6 EXT1 FRMD5 USF3 PPP1R11 RWDD4 KCNJ14 KCNC2 ABCA2 SLAIN2 DEUP1 SLC22A5 DLAT FNDC3B TOPORS RNF183 KLHL8 WDR82 MSN AQP2 HDAC9 PTPMT1 YWHAG NDST1 LRCH2 VAT1 CREB1 PLOD3 RYR3 PPP1R9B CNOT6L SLC44A5 SLC36A2 MCMBP INSIG2 PDZRN4 ADGRA2 EDNRB PTGER3 TCF7L2 FADS1 CREB3L2 PRKCE VAT1L PRTG VCPIP1 PIK3R1 IGF2BP1 CRYGS COL25A1 RNF169 HBP1 FOXF2 SLC1A1 BRWD3 CLVS2 USP45 ANKRD52 GNE NEK7 UBE2G1 ZPBP CPEB1 LDB3 TM4SF20 ATXN3 SOX5 LRRC7 RALB SYT16 ANKRD27 MAP3K2 RASA1 PCDH11Y DMXL1 AK3 APPL1 DCUN1D3 ADAM23 INO80D DLEU7 ERC2 JPT2 EIF3J DEPDC1 PHF20L1 REPS2 PLOD2 CAMSAP2 CASTOR2 GPC3 TRIM46 TRIO SLC16A9 QKI LMTK2 CHST10 RICTOR ZNF10 NAMPT SPIN1 HOMER1 SPEN IRS1 EDEM1 ZC3H12C ZFAND5 HSPA2 GPRC5B TGFBR1 ASTN1 OSBPL10 ATG9A NEXMIF TBX15 MITF ZBTB41 RAB35 GPR135 VANGL2 FARP1 ST6GALNAC3 TOX TUT4 USP5 LAMC1 TLL1 FAM216A DOCK9 MED1 NEUROD4 SERINC5 KCNG3 MAP2K3 MBLAC2 FYCO1 PC GCNT1 SCML4 PAIP1 RGS17 RPS6KA6 CNN3 ZNF449 AJAP1 E2F5 KCNK9 RITA1 PPP3R1 SCYL3 CERS2 SPSB1 MMS22L WHR1 CAV1 CNTN1 CELF2 SLC35A1 CACNB4 PLEKHM1 DCUN1D1 TARBP1 SLC33A1 ATXN1 TAF4B EVI5 ACTRT3 ZNF850 HAS2 PEDS1 KIDINS220 RASSF8 NUDT13 RAB7A DOCK1 MTMR12 MTSS1 ZCCHC3 EIF5 PPM1F RAB27A CACNB1 DNAJC30 ARPP19 SLC26A9 FRS2 DGCR2 TMEM245 KIAA1217 DEPTOR DERL2 BCAT2 RALGPS1 RARG CLSPN MIGA1 ERG AMOTL2 RAPGEF4 SAR1B NHLRC3 PSME4 TRIM9 CAMKK2 SV2C CASP2 GDNF OTUD6B RDH11 SH3PXD2B NHLH2 LRIG1 MED14 TNS3 ELAVL4 BRPF3 GLE1 ELL DOCK4 HDHD2 PLPBP REV1 IGF1R EEF1E1 RAB27B STAG1 L1CAM STK35 LHX1 POU2F2 EPAS1 PRRG3 SH3BP5 STX5 GRM7 ABHD13 THBS2 ANXA11 KPNB1 BRMS1L ADGRB3 TPR MTDH BICD2 MAP3K3 KLHL7 CREBRF BNIP3 FEM1B CRKL DHX8 MTCL2 FAABTP MRPL42 MAP4K4 SEC62 PHACTR4 DNAAF9 NOVA1 RAD23B ZDHHC17 TBL1X ADD3 BNC2 B3GNT2 CGGBP1 ATP8A1 ZIC2 PCCA PRKAR1A MYB ERLIN1 SDC2 HBEGF NIPA1 ZFP36L1 TTYH3 DPYD VAMP3 LGI1 GBP5 LNX2 NSUN6 PPIL1 SERPINB2 TMEM170B REEP1 GXYLT1 EPHA3 GJC1 CAMTA1 CNNM3 PPP4R2 GID4 FOXQ1 SINHCAF PAK1 PALLD CDH20 HOXA9 DHCR24 NCALD PROK2 DCAF10 LRRC4 KRAS B4GALNT1 FAM171A1 CCSER2 BCL2L12 OXSR1 YES1 CD36 TBR1 UBE2Q2 EIF4EBP2 KLRF1 KIAA0513 STARD7 ZEB1 GPR22 CLCN5 ARPC5L RAB3C FXR1 COL13A1 ST7 RAB8B BCR LMTK3 HDAC7 ATP2B4 PAPPA SIN3B FOXK2 TMEM198 OXGR1 SLC12A6 DSCAM SPATS2L NLGN2 CLN5 SMAD1 GAN SLC18A3 SLC44A2 MTRR SIK3 CELSR2 RHOJ MRAS MFAP3 C1GALT1 MTOR LRP6 RGPD2 SEMA6A TAPT1 FBXO41 SLC9A2 OLFM1 KLHL34 IGSF11 FN1 SLC24A4 LILRA1 TBX1 MRTFB MYRIP GPM6A YIPF4 MFAP3L C5orf22 KCNN3 SNX30 VSIG10 FZD3 OGT TMEM52B PLPPR4 AEBP2 PLAGL1 RUNDC3B LRRC28 ZFHX4 PRIMA1 PDE8B FAM43A RAB23 ABCD1 DDAH1 NUS1 PYGO2 UCK2 NRN1 SPRY3 AZIN1 ALK MIEF2 MEF2C RAB10 TSKU PRRX1 PTP4A1 PCDH11X UGT8 GRIA1 CORO1C UNC13B SEZ6L OR10W1 MAPRE1 GAP43 SP3 KCTD2 RIOX1 ARHGEF12 FOXO3 FGF9 MFHAS1 EBF3 CEP170B SLC38A4 ZHX2 SELENOI NOVA2 PPM1L FOXP2 MAB21L2 TMEM169 PGAP1 C2orf72 PPP3CA ITPR1 NF1 TAC1 AP3S1 RCC2 AGO4 NPTX2 SLC26A4 MTHFD2L PHAF1 TRIB3 ASH1L GALNT2 EOMES GRB2 LRRC3 SNX16 CACNA2D2 RIOK3 RBM20 SPAST RABGAP1 DDHD1 RFTN1 MAK FOXO1 DIXDC1 FYN ZCCHC14 ADK GRHL2 GABRB1 HOOK3 RELL1 PDZD8 CTTN CAMK2N1 PAFAH1B1 LUZP1 EZR ITPR2 CPSF6 SLC7A8 NCKAP1 SLC16A7 NTN4 RHPN2 CHIC1 MAP2K1 GPR85 SLC39A9 SLITRK4 ALDH6A1 NLN MOB1B PLCB4 CD164 MAP1B TNFSF4 PCGF5 PHYHIPL PPP4R3A MROH2A STK17B SLC10A3 PNPLA1 WIPI2 DPY19L3 TBX5 SLMAP SLC12A5 FOXO4 TSGA10 CADM2 SHC4 RGPD1 UNC13C XKR4 CDK6 BICRAL CADM1 AHR DEGS1 KLHL4 DENND2C TMEM50B LMTK1 ADGRL2 MAGEL2 DAAM1 RND3 CBFA2T3 OPN5 MAGI1 CTDSP1 RAB2A RECK SLC6A9 CHST1 SPAG8 MORF4L1 PBX2 INPP5A ATG16L1 SH3KBP1
Column: media-9.xlsx-GENE_all-Unnamed_123
Caption: the total 64 miRNAs identified, 50 had targets commonly predicted by all three software (**Supplementary Table 7**)

Genes (85): ASAH1 TOGARAM1 DOLK C14orf132 TCEA2 CIZ1 ST6GAL1 SNX24 TJAP1 FSTL1 TMPRSS2 NOVA1 ANO6 KIZ SORD PDE10A EDEM1 IRAK1 CNTF HELZ TRAF1 KIF21B SYCP2 PRDM6 EIF2B4 STEAP4 ZZEF1 MEFV SOX9 FBXL20 COMMD7 E2F1 HPS3 CD44 FNBP1L NRG1 CAMKK2 HMG20A CDHR3 MORC4 REPS2 RNPC3 ATP8A1 KCNV1 NNT INTS2 OR52I2 NDUFA3 KDM3A ZNF791 KLC1 POP4 FABP1 STRN GRIN2B NOS1 GLB1L2 TENT4A CHORDC1 TCF25 DENND5B VPS35 DLX3 SYNPR CSNK1D MS4A6A MARCHF6 IRS2 SPATS2L PHLDB2 RBM47 SIGLEC7 VPS13D NTRK2 SERPINB6 RIC1 ZNF83 VCL HELLS HMGA2 MTHFS ADD3 CA11 BCAS4 NFKB1
Column: media-9.xlsx-GENE_all-Ov_miRNA_EV_42
Caption: the total 64 miRNAs identified, 50 had targets commonly predicted by all three software (**Supplementary Table 7**)

Genes (2036): SIM1 UGT8 USP8 AP1S2 SMAD9 TNIK MMP27 ZSWIM5 KPNA4 SRGAP2B SRARP TXNL4B CPD FGF14 PHF21A CEP44 ZNF518A TNR UBE2D3 CISD1 RCSD1 ARHGEF38 INPP1 LYRM7 NOVA1 XIRP2 SLC26A7 HSPA4L PXT1 ARL6IP6 ZMPSTE24 RALA ROBO1 PAG1 TGFBR3 ALG10B PSG1 SLC18B1 SAMD4A AKAP19 DCX TPP2 DMRT3 SMIM15 PCDHA9 C1GALT1 SLC16A7 B3GAT2 NAALADL2 BHMT IDI1 PRKAA2 NEK9 PLXDC2 TRIM24 USP53 DST HNRNPLL NAA30 RAB30 ZFP28 RASEF FER GTF2B NIPA1 OGN IYD KIAA0319 AKIP1 HMGA2 CLYBL JAKMIP2 CTNNA3 SEPTIN11 KRR1 H3-3A GABPB2 TRAM1 FAF1 RAB38 RNF146 AKAP9 TRIM38 CNTNAP2 BAG2 KCNA1 GOLGA8A AHR THAP1 GTPBP10 LEMD3 ICE2 NAV3 NCBP3 FAM234B CDH8 KCNMB3 PCSK6 SLAIN2 TMEM161B DLG1 ZBTB37 EPM2AIP1 TCF12 ANKRD12 CMPK2 PRKCA TMEM26 INKA2 POU4F1 TGFBRAP1 ABI2 LHX1 SEC22B DPH3 KCNE3 ZNF207 GXYLT2 IRF2BP2 HYCC2 LMAN2L KRABD5 BOD1L2 NUDT10 ZZZ3 CWH43 CRH HDAC2 VWC2L CEMIP RBM47 SLC35A3 MGAT4A TMEM132B BKGD ALDH1L2 TTL XKR4 MACO1 SEC24A CYP46A1 SRRD PABIR1 IREB2 HS2ST1 NUGGC BDNF TSLP SIAE ARL6IP5 ZBTB24 ETV1 CCDC141 STMN4 TRIM33 MSI2 HEXIM1 USP15 AASDHPPT RASA1 NOAZFP SLC15A2 EGFR DCUN1D1 ZNF84 REPS2 BAALC NDUFA9 PDE12 CEP97 GNAQ ZNF292 HPS3 ZNF507 ZNG1B ACSL3 BTAF1 CD2AP PLD1 MTPAP CSNK1A1 UBTD2 FCRL1 DCTN5 MARCHF1 TMEM170B AP2B1 FOLH1 DLAT FRAS1 GRAMD1C ABHD2 IPO7 CNTN4 THSD7A CXCL8 NFIA PCMTD2 NAA25 CHD1 ZDHHC20 ZNF300 LGALS8 RFX3 SLC6A20 PHC3 HOOK3 PRR27 FREM1 EIF3G ZNF365 NAPEPLD WASF3 IGFBP1 LIN54 MARCHF6 SNAPC3 CSTF3 NLK LGSN INPP4A AMER2 LRRC70 STOX2 GOLGB1 UPRT TRAF3 LRP8 TMEM237 LYRM2 ITIH5 KIF6 CCDC88A LMOD3 GJA1 MTMR6 IPO9 MPC2 DNAL1 STRADB ELOVL4 MTX3 TP53I11 CPNE4 YTHDF3 HNRNPU MSMO1 COL25A1 CLASP2 ARL5A HS6ST2 RWDD4 NAT2 C5orf63 TAB3 PIAS2 METTL13 RNF144A PDE1C CREBRF TNRC6B FBXO32 PHLDB2 XPO5 AMMECR1L TMEM200C IPCEF1 LMLN ZMYM2 PRDM10 CDCA7L PON2 PPP1R3E ARHGAP36 ZC2HC1A NSD1 ZNF750 RNF24 CD8A KCTD16 NCAM2 RICTOR KATNAL1 MAPRE2 SF3B1 ANO6 PTPRK CRB1 CFAP97 ABAT UST CPED1 DRAM2 C1orf52 PAX1 MAP3K13 CCPG1 SLBP UBA6 PTBP3 CXCL5 POGZ LCP2 DAZ2 RO60 ZNF655 SGIP1 ZNF91 TRIM71 AFF2 CACNA2D1 CHORDC1 CCDC14 HECA PRKCE RAP2C ZNF805 CLASP1 TECRL ZNF654 FRS2 CFAP44 SEC22C TAT MRPL19 MYO1E KPNA3 USF3 NHLRC2 FAM221A ANKS1A VANGL2 DPP8 PCSK2 MPZL1 PDXDC1 GABRB3 EHBP1 DCHS2 FXR1 PKN2 TMF1 SCUBE1 CDC42SE2 TMEM65 TSLIG3B SUZ12 YRDC SRD5A1 H2AC11 API5 MET KIDINS220 BET1L WDR12 CLTC ZNF285 SLC6A14 ACTG2 ADAMTS20 SMARCA5 GPATCH8 RPS6KA5 ARHGAP28 AJAP1 USP3 NAALAD2 HMX2 ZNF660 HYCC1 RAB10 TMEM47 IL1RAPL1 RSPH4A QSER1 TTC14 ZNF257 CAB39 NUTM2D ZC3H12C TMEM154 ZBTB25 MAPK1 RGS16 IFIT2 CACNA1E HDAC9 PDE4D PLXNA1 ADGB GNPDA2 XG TMEM68 RBFOX1 FGF2 NDFIP2 CHRM3 PRTG KCNH1 FGL2 CDADC1 EEA1 ITPRIPL2 CACNG4 SASH1 C7orf57 ZNF761 TAF9B RASSF6 ZHX3 FCGR3A PCDH10 CD44 PIGM FAM241A PLEKHA8 NUDCD1 C1orf21 TMEM167A SBSPON MYO6 GLIPR1 LOX PRKD3 MSTN FAM153A ZNF98 WDHD1 EIF4E3 RAB5IF ZNF462 PLEKHA1 RNMT ZNF550 LCOR ITGB6 RB1CC1 HDIP1 RASGEF1B PPP3R2 RASGRP3 WDR72 LRCH3 SAMD8 KCNH8 SLC2A13 MB21D2 CEP78 ATMIN HECTD1 HMGCLL1 IKBKB RAB21 PEX26 WNT9A KMO PAFAH1B2 ADAM10 SPAST DACH2 NAA15 TMED5 NFKBIZ PRELID3B NSA2 UBN2 FSTL1 CPEB2 CLDN16 ZNF92 MTNAP1 BTG1 EPHA7 SYNM RSPH3 PCDH17 ASXL2 ZDBF2 RGPD8 TRIM13 COPS2 JUN TMEM267 PPIA PAQR3 TMEM33 ITGA2 NEBL E2F5 IL18R1 AAK1 HSPA2 ZNF148 PTCHD1 NUFIP2 MAP3K2 PRMT8 KLHDC2 PDE5A PPP4R3A MCUR1 EIF3F STK17B SOCS6 CNNM2 GPRC5A POSTN HUS1 UNC13C SLC1A2 MYO9A KLHL32 POU3F1 DOCK9 IRS2 PPP2R5E SPDYE16 BAZ2B KCTD3 EWSR1 EGF NOL8 PHTF2 PPP3CA PABPC1L2B MAGOHB HIVEP2 BMPR1A PPP2CA BIRC6 CCP110 UBE2NL ZNF765 BLOC1S5 ZNF124 TRERF1 PRPSAP2 EPHA5 SPCS1 KCNJ13 CHRDL2 PRDM5 ROCK1 RBMS1 NETO2 GALNT13 RSRC2 WDR35 SLCO6A1 SOX6 STARD4 MTF2 ZNF891 KLHL1 HELB PBX3 SLC46A3 BIRC2 ERAP1 MCPH1 ADAM23 EIF4E ZNF83 CDKL5 FGF9 ATAD2B MCOLN3 POMP L3MBTL3 CERT1 ABCC9 C8A PPP1R3A SLC25A53 AASDH TMEM255A MTOR RPS27L MLLT10 HACD2 ATP2B1 TSHZ2 ZNF354C LIMA1 FIGN RALGPS2 MYO1B SWAP70 OGFRL1 CA13 RBM17 SLX4IP TGFBR1 CRISPLD1 SLC5A12 XPO1 ZNF780A PAQR5 ZNF37A WDR26 NBEA GPR176 RXFP1 CAPRIN1 TRIM2 HNRNPR ARL1 HSPA13 CDC42EP4 ZNF614 TENT4B KIAA1210 EBAG9 MFSD8 RRM2 FRMPD3 TUBGCP4 LCLAT1 REEP5 DDX25 ATAD2 DSC1 CCNC MPEG1 PDS5B ZNF99 DDIAS RAB22A VPS37A IMPA1 DDX46 XRN2 ZNF320 AKIRIN1 CRBN PRPF38A CALM1 ZNF615 LPGAT1 MTAP ASB9 GANC TSC22D2 AADACL2 SLC38A1 DDHD1 KLF12 RGS5 ZNF326 KLHL42 BMPR2 RAD51AP1 ABRAXAS1 STYX WAPL GOLIM4 UTP25 ZMYM4 TNPO1 ARR3 CBR4 BBS1 RND2 CNOT6L SMAD4 SCAI SLC36A4 SEPTIN10 CSNK1G3 DAZ3 PAWR TXNRD1 PTPRG PRUNE2 FAM133A ELAVL4 PTPN4 LRRTM2 PEAK1 DNM3 DGKI LSM3 THRAP3 CTSV SSR1 DDX52 GFRA1 CCDC190 TMEM248 LARP7 CYFIP2 GTF3A ATP1B4 SIX6 PUM2 NR3C2 CAV2 ASCC2 NCAM1 TMPO PMP2 VLDLR PHYHIPL EYS KLRD1 ORC4 CAGE1 TMCC1 SERTAD4 TPD52 PTBP2 BEND2 ZNF773 QTMAN VPS50 EIF5A2 PLAG1 NET1 CNR1 PLCXD3 RIOK2 DAZ4 ELOVL7 TFAM SCFD1 PELI1 ST8SIA1 COL15A1 NEXMIF ERBB4 ZNF559 HACD3 CYP2R1 GPATCH2L KCNH5 PTPRF KCTD8 NUDT4 FBXO43 TMEM260 PARD3 XRCC4 YWHAE MEGF9 MUC7 GCNT4 CCR6 NDST3 ZNF44 PRIM1 ZNF555 DENND4C ATP8B4 SLC30A4 STXBP4 FBXO42 OCA2 CTDSPL2 PLEKHA3 TMOD3 FIGNL1 MR1 LEPROTL1 SLC25A24 ZNF396 IMPG2 FOXN2 PRXL2B LRATD2 CFAP300 FBXO30 ANKIB1 ROR1 MKLN1 C21orf91 TRMT13 EIF4G2 SON CAMSAP2 UBQLN1 AVL9 LRCH2 SUGT1 LRRC8C CLNK FGF20 NKX1-2 BMPR1B ZNF567 OSTF1 MED13 CENPK CYLC2 DNAJC18 GNB4 SLC35F1 SCRN3 HOOK1 OPALIN IL1RAP KLHL4 SHC3 CLVS2 SRGAP1 UHRF2 ACAP2 C10orf53 GNG12 GTF2A1 PARP8 HNRNPH2 ZEB2 SOS2 LRRIQ3 SPPL2A KAT6B ZBTB8B HMGB1 ERCC6 NRCAM PCDHA4 MYNN TDRD6 MRPS25 MAP3K8 BEND4 CLOCK TMOD2 HNRNPA2B1 KLHL3 TOGARAM1 CHD9 LIN28B KTN1 CAMK4 BICD1 TMEM50A G3BP2 ATP6V1C1 NLRP2B RAB5B GPD1L SCO1 GMPS ZNF558 THOC2 BACH1 SEMA3A CCT3 MYRIP ESPL1 THUMPD1 KRAS MRTFB CDKN2B DMAC2L SMIM21 DMRTA1 ITGA1 KCNT2 LRRC58 ADAM18 RAB11A PDIK1L SH3BGRL PRMT3 KIAA0232 SMC6 SH2D1B SCD PEX13 HHIP CDK17 LAMP3 ZRANB3 MFAP5 AKR1D1 CP TNFRSF19 GNPAT CAVIN2 ATP8A1 SMARCAD1 CCDC112 NPAS3 AK9 GDAP2 SRI FAM20B SPATA24 SKIL LMO7 NAT1 TGFBR2 PRPF40A RPA4 DCUN1D2 ELAVL1 TMX4 PHIP SPDYE5 U2AF2 ODR4 NFAT5 RBM18 ZNF518B COBL PPWD1 CDH13 PIGA ZNG1A HMGN3 RESF1 DAXX TM9SF3 KLHL31 SMAD2 KIAA1549 YPEL2 ZNF566 TCF4 NRIP1 NCKAP1 ABCD3 CFAP206 RIMKLB ELMO1 F2R ANKRD30B MTF1 B3GNT2 MATCAP2 SNTB2 ARHGEF33 MPP4 INTS7 MEOX2 PI15 DPY19L4 PPP4R3B DMRTC1B ADAM22 GMEB1 C18orf54 MDGA2 ELP4 PCDH15 CCDC39 MAS1 SEL1L ELF2 SOCS4 TSLIG3A ANKRD50 RYR2 UPF2 PPP1R8 MED12L CENPC SH3BP4 MEF2C SIX4 IMPACT ZC3H12B EIF4G3 MED1 BRCA1 ZNRF2 PRPF18 UNC80 UTP23 USP34 AGMAT TNRC6A TLR3 CPSF2 LRRTM3 PPEF2 HCN1 CHML CYP51A1 ATF7 AQP4 DNMT3A ERICH3 PCM1 TRUB1 RPL17-C18orf32 MAP4K3 RGS20 HMGCS1 YIPF4 E2F1 SNX30 TENM1 KCNN3 SMYD1 ZDHHC21 KCNQ5 MRLN NEB SLFN5 PTPN14 LYST COL17A1 BRWD3 WARS2 PDZD8 ZNF189 SLC4A4 CHL1 SLC30A5 HAPSTR1 IRAK3 RNF170 INTS6 RASAL2 AGO2 NANP CFLAR FBXO45 APPBP2 KIAA1958 RSF1 PLPP3 NIT1 EPHA4 GRID2 SMIM13 ZNF793 MKX ACVR2B RWDD1 PCDH9 CANX TAX1BP1 ENPP4 TBC1D23 DDX3X PLK4 KCNK5 MED9 NUP58 JCAD B4GALT6 TFAP2B PHKB NEK1 SOX11 EPHA3 NAMPT SMIM14 SUN3 CITED2 VCPKMT LGI1 PIK3C3 SLAMF7 ADAM21 LIN7A NPAP1 TM4SF1 PALS2 CLEC5A CIAO2A PDHX HPRT1 CLMN RAB3C TSFM DDX1 DGKB RNF111 C1D BCL2 TACR3 PGAP1 RAD18 DMRTC1 GPD2 IDS ASXL3 FYTTD1 MOXD1 NIPBL PAX5 ADGRL3 RGS17 HS3ST1 AKAP12 SYNPO2 SOCS3 RIF1 UBE2J1 ACLY RSRC1 LIMS1 FRS3 SLC30A8 PURA SV2C SMCO3 SPA17 CACNB4 CCDC71L ELAPOR2 DAZ1 RNF217 PANK3 ST6GAL2 GPRIN3 OLA1 CD47 LIMCH1 ZNF678 PDE10A ZNF800 ZNF449 PDCD10 OBI1 ADAMTS19 PRDM6 RMDN2 DOCK10 UBXN7 ALMS1 MIGA1 RGPD6 NBPF9 BCKDHB HIPK3 SORD SYT14 MTMR7 ATF2 PPP1R15B SIMC1 TLCD4 GOLGA8B ELP2 ADAMTS3 UBQLN2 TXNDC16 HMGN1 VPS41 FANCI ANKRD29 MOSMO RAB8B WDR76 GCNT1 SPAG16 ARL5B ZNF695 SCIN GULP1 GJC1 PTP4A2 MYEF2 HCFC2 LNPEP GNA13 PDCL DIP2B CHEK1 KDM5C RDX JPH1 INTS8 AP1G1 KIAA1143 PPIG OSBPL8 LACC1 SREK1IP1 MTFR1 SLC1A3 SGK3 ZP4 RGS21 GOLGA6L10 CREB1 GOLT1B SKIC3 ITPK1 ANKRD66 DDI2 SLC4A7 CDC37L1 MED4 TMEM209 CRYZL1 CNTLN FRMD7 SIN3A TMX1 GNAL CCDC93 KALRN UHMK1 PDP1 CKAP2 ZC3H14 YAF2 TRPS1 MMS22L RPGRIP1L ALKAL2 ANKRD28 KLHDC1 TIGD1 GRB10 MS4A1 NKTR GRIP1 SRRM4 OR52E5 CCDC47 ZBTB26 LONRF2 SRGAP2C CCSER2 PLXNC1 RBMX DORIP1 RBM46 PDCD6IP GNAI3 DMD TPR INTS2 ZMYM1 RIMKLA RRM1 ZEB1 OPRK1 SELENOT SHPRH GOPC TRIQK FICD PPP2R2B FLG2 USP33 RGS13 RSPO3 CRISPLD2 PALLD LRBA CXADR SEM1 LHX8 CELF2 NDRG3 GOSR2 PDIA6 ZNF268 ZNF26 KIF3A ARGLU1 WDR17 XPNPEP3 ZNF264 NDUFS1 BMS1 LDB3 MON2 ATRNL1 FRY ERG SCAF1 ELOVL5 GXYLT1 SLC17A2 ZNF382 FRMPD4 LECT2 ITGA8 ZIC1 DPP6 SAMD9L HEPACAM2 TMED3 KMT5B ALX1 CYP7A1 SEMA6D AFAP1L2 CSDE1 CDK15 NBPF3 ZFAND3 WDR31 UBE2W ARL13B FAR1 TSNAX TXLNB SEC63 EFCAB11 TRHDE ARHGAP5 VWC2 KCND2 SRSF3 IL7R NBPF12 MYH15 TBC1D4 PPM1L SRPRB LSAMP MORC1 LIFR HIPK1 SPEF2 ZNF107 MGAT4C P2RY1 REPS1 CDX1 CD48 GBA3 RGS7BP MIB1 TENT5C GOLGA8F SLC39A12 CNKSR2 SLCO1C1 SENP7 BCAT1 NUCKS1 TUBE1 ST6GALNAC3 ZNF273 SEMA3D SZRD1 NR2E1 ZBED3 CEP170 TMEM9B CNKSR3 PAK3 BUB3 WDR37 LHX9 NBPF10 AGO1 BRD4 KLF3 TP53INP1 LSM14A ACTR3 FGF12 TEX15 CTDSPL RFC1 HERC4 ACOX1 CCDC73 ANTXR2 SLC7A11 SV2B LRCH1 GMFB PRND NANS ACTR3C HLCS LUC7L3 PROX1 PHACTR2 DCN PSMA5 RYBP ARIH1 LMBRD1 MBNL2 ZNF367 TFEC RAB29 ID4 TMEM229A NECTIN3 UNC5D CADM2 SPTLC3 ARPC5 PHACTR1 NABP1 TNFSF10 KCNJ6 PPP2R2A RRP15 ARHGAP42 NUDCD2 FNDC3A HNRNPA3 FREM2 RUNDC3B EDAR ZMYND11 NR3C1 SS18L1 GALNT5 KLHDC7A UBE4A SDR16C5 POU2F1 NAB1 GRIN2B NUBPL GAD2 TMTC2 CDH11 RBM25 SPRED1 RGPD5 C4orf54 NEK7 SRSF1 CLMP GPR135 STEAP4 POLK SLC26A2 SEPTIN2 KL SLC38A2 GOLGA6L4 ANKRD13C MLIP CNIH1 SYNPR FUNDC2 TMEM67 SIRT1 ZNF480 STC2 CLEC4D UBE2N DPYD PPIAL4G DTWD1 MED21 ETV3 MARK3 KCNG3 MBNL3 SLCO4C1 CALHM5 PGM2 NKIRAS1 MATR3 FARP1 SMCHD1 N4BP2 PIWIL1 CBX5 MPLKIP PTPN22 EBF2 DDX5 POLR1A UBE2D2 ONECUT2 SUPT20H RAPGEF4 CPSF6 ROBO2 SRSF2 MASP1 FBXO25 POT1 RPS6KB1 TMEM192 KANSL1 MBOAT2 ZFP37 RAB33B THAP2 ST8SIA5 SAMD12 CAMK1D SYT16 MAGEF1 EGLN1 METTL14 ZNG1E TEKT1 ARAP2 TBCEL CCNG1 HEBP2 ODF2L H2BC4 TIGIT RBM28 SULF1 WDR11 PLPPR5 FCHO2 ARMC1 LANCL3 MPP7 MID1 SOHLH2 RSBN1L PPFIA2 TBC1D32 NCMAP RABEP1 C18orf32 TTC23L DIS3 TAP2 PLOD2 POGK ENAH TNKS KMT2A DCP2 ANKH TPBG DCBLD2 ZFAND5 SLC25A16 ZNF197 ZNF681 ATOSA KREMEN1 GSAP GALNT7 SLC35D1 ZNF569 LYN RBBP9 LUM OLR1 UFSP2 VPS54 KCNJ15 NEGR1 WNK3 AP5M1 SEMA6A NTRK3 SLITRK5 RBMS3 SLC17A8 ANKRD17 BRCA2 FNIP2 LINGO2 CUL4A NR2F1 ENY2 HEPHL1 RIC8B VWA3B TMEM106B KCNA2 NAA50 PITX2 TMEM184C STUM CCDC38 NOX4 PTPN11 ZNF521 CLDN22 KIT RBM44 ZIC5 ME1 PHACTR3 APBB2 MYCBP2 FAM43A GNAI1 RAP2A IQCH USP14 ENKUR SLC12A6 EFNA5 BCLAF1 PCNX1 PAAF1 TSHZ3 AIDA RTKN2 TAS2R30 TCF3 PCLO SPTLC2 MAP3K19 USP31 ARNT CTNND1 STS UTP14C ADAM9 APLF SHISA3 SLC30A7 TM6SF1 TMEM230 ARHGEF6 KCNJ3 VAMP7 COL12A1 HEATR5A SLC8A1 ORC5 PAPOLB FAM220A ERI2 PARD3B SORCS1 PDE1A CAPS2 BNC2 LIX1L AQP11 FANCD2 PFKFB2 SLC41A2 CALCRL LBR LANCL2 XRN1 ACVR1C CDK18 OTUD4 CCND1 RUFY3 PLCL1 PEX5L LRP6 RFK ZNF431 DCP1A DMXL2 GABRB2 SGMS2 AMOTL2 NEDD9 GADL1 GPBP1 PRRX1 SMIM10L1 CDK8 NBPF15 MSRB1 HRG APAF1 UBL3 SLC16A12 HMGN5 FMO2 GCSAML KAT6A MAP2 FUCA2 PPM1H INPP4B ZNF525 FAM110C NEDD1 EML6 SCAF11 SLC5A3 ZNF716 ZNF280D PRY2 CLCN4 SH3TC2 ABHD13 PREX2 PUS7L SNX13 REEP3 ZNF43 CPXCR1 RORA RNF34 ZNF260 BACH2 ZNF708 TTC39B TRIP12 PSMD12 TRAK2 GNPNAT1 PTPRD DVL3 BEND7 SESTD1 KICS2 SPATS2L RORB AGGF1 MYRFL SFRP2 ABCA10 UBLCP1 NCOA4 KLHL5 QRSL1 DNAJB14 CHCHD4 WASHC4 ZBTB44 ZNF224 PHAX RLIG1 CXorf38 SEC62 GAP43 PGR BMAL2 SLC51A FBXL5 CHPT1 MCC C15orf61 ZNF536 MBTPS1 GLS AFF1 GSK3B NAP1L1 TEX38 CYB5R4 ICOS FGD4 KLHL7 HNMT PHLDA1 SNRNP27 NF1 ELF1 UBE2G1 DSE SVIP PHF6 TMEM87B ADAM7 HIF1AN SLC16A10 SALL1 NFAM1 PRY AGL NEMF DNAI3 TRMU XPO4 RPAP2 XCR1 CHST9 EDEM3 PGM2L1 DEFB132 CNOT9 SLC5A7 EXOC5 HSP90AA1 TNFAIP6 KLHL15 FEM1C COL4A3 MFAP3L CDH26 NLGN1 SHISA9 PTGIS SDC2 EIF2AK2 FAM135A HDGFL3 PGRMC2 ZNF493 LPP TBK1 C5orf24 UBE2V2 SOAT1 GAB1 TNFSF11 DLX6 SDR42E1 KCNC2 RPS6KA3 ADAM28 IGDCC3 CALM2 MCUB BRD2 ITGB1BP1 GUCY1A2 CPEB4 PTEN MAPK6 HSD17B2 BCAR3 WDR82 ZNF100 ALB ZSWIM6 HTR2C KCNV1 ZBTB34 MALSU1 GK5 FAM184B ZNF138 ZBTB11 ACSS3 ZNF845 AMBRA1 TMCO5A FOXP2 DBT SPON1 RCC2 KIF26B ZNF662 IQUB RPS6KA6 KCNC4 STC1 SPRTN FZD3 DGKK TUT7 C5orf47 IFIT1 ANKRD33B BNIP3L BCAS4 LATS1 EDNRB CCDC85C MYLK3 STPG1 TTC8 STEAP2 COL4A1 PYGO1 HNRNPK NCAPG CHRM2 DUSP21 TYW3 FGF13 RBM12 ATG5 DCAF17 PPTC7 KYNU PDE3A ZNF516 GRIA2 PSAT1 POLI SLC35F3 CTNNB1 DDR2 FZD6 DNAJC10 VHL SLCO3A1 WIPF1 DESI2 FKBP14 ATP8A2 TCEA1 PTCH1 DAG1 PABPC1L2A LIX1 TMEM196 PTCHD4 SOX30 SLC25A32 PKNOX1 MSRB3 ZNF770 BCLAF3 NR4A3 MSL1 FBXW2 PDGFRA SLC44A1 MAN1A2 STX7 IKZF3 ZNF704 SLC7A2 SLC35B4 SAPCD2 TMEM232 MYSM1 MKKS RAPGEF5 VCPIP1 PLEKHA2 QKI NEFM TOP2B STAM2 PRDX3 SNX4 SLCO5A1 RASSF9 PDK1 ICA1L KCNMB2 GIPC2 ARL15 KCTD12 FAM204A ATP6AP2 ZFP14 PPM1D GABRA4 FHIP2A ADIPOR2 PHF3 WNT5A MYO5A ZNF385D REV3L HNRNPA0 GIT2 SYAP1 PYROXD1 NOL10 AKAP6 SAV1 BCOR SLF1 SREK1 WDR7 HELQ DENND4A GRM5 CD226 DDX6 CLPX GABRG2 BNIP2 OTULINL CREBL2 ALG14 PPP6R3 KBTBD2 EIF3M ARID3A ATP6V1A EPCAM TRAPPC3L SESN3 DNAJC21 GPR63 AEBP2 CFTR ARHGEF12 SP4 DDX20 ADNP2 NBPF20 ASAP2 EVI5 MRPL42 FMR1 RALGPS1 PLCZ1 PPP1R36 MEI4 TRIM59 LPAR3 SLC17A6 FUT9 RASSF2 C3orf80 PJA2 TOR1AIP2 CEP162 CREB5 TTBK2 KBTBD8 AIG1 ZSCAN21 ANKRD44 NAP1L5 LILRB4 REST MNAT1 SCARA5 RNF180 TMTC3 RABGAP1L AP1S3 NUDT11 ZFP1 ITGAE FSTL5 CUL5 FCGR3B MFAP1 IPMK PCDHB11 LARP4 DSN1 DOK6 RTL3 FLRT2 SLC6A6 KCNG4 ITSN2 STARD5 CSRNP3 LVRN HNRNPUL2 USP6NL HFM1 FAXDC2 PHF20 PAXIP1 HNRNPH1 ASH1L SSPN
Column: media-9.xlsx-GENE_all-Unnamed_125
Caption: the total 64 miRNAs identified, 50 had targets commonly predicted by all three software (**Supplementary Table 7**)

Genes (308): STC1 DDX10 SNRPD1 FBXO30 TMEM132B PDHX NCKAP1 NPAS3 MSL3 VPS13A GPC4 EPHA3 ZNF620 NDST3 PMP2 BCKDHB TMEM132C LARP4 FAM133A UBE4A PAPPA NCAPG LATS1 HS6ST2 PCMTD2 YBX3 SOCS4 FBXO45 ENPP1 STX7 ST8SIA1 NAT1 ERCC6 AFF1 HNRNPLL DUSP8 PLAG1 RBM12 LINGO2 FNBP1L TXNRD1 IGFL2 ZNF260 IPMK BMPR1B TMPO ZNF75A RUNDC3B SLC44A1 PPM1B CPNE4 DYDC2 ZNF292 CD38 TMEM106B ARGFX NOX1 ELAPOR1 SLC17A6 FANCD2 MFSD8 MIB1 SLC25A13 GOLT1B ELP4 SLX4IP NRG3 PDIK1L ZNF527 RRM2 PRUNE2 PMS1 MATR3 ING3 LHCGR TSNAX RAB5IF AKAP12 SAMD9L VPS41 SLCO1C1 GABRB3 TRMT13 MTOR BCAT1 OPRM1 ROCK1 SSPN LRRTM3 RLIG1 CPSF2 SPPL2A UBE2W TAT GJD3 NEGR1 CSRNP3 PPP4R2 UST TTC14 ZNF493 IMPA1 GABRG1 WDR33 F2R PAK3 RAPGEF4 NXPH2 CDS2 ABCD2 HOOK3 REV3L KRAS NSUN6 COL15A1 IKZF2 BOD1L2 RGCC DHFR2 FNDC3A SLAIN2 IFNGR1 MDGA2 ZBTB20 ZNF99 RECK LACTB MED21 NAT2 TENM1 IFT81 ZNF568 KCNE1 SEL1L CUL4A WDR31 MIGA1 MRPL50 DUSP21 MEOX2 MYSM1 ELAVL1 DDX46 CNTNAP2 HMGCLL1 ZNF140 GABRA4 KDM5B FAN1 PHC3 CSN2 BAG3 SLC9C2 CCR6 ARFGEF3 SHC3 ZBTB24 LRP8 SIM1 FZD3 ODF2L GNG4 KCTD8 ZNF662 CIAO2A PRKCA CCT8 DR1 ALDOB C7orf57 ZNF507 NET1 NAALADL2 KCNH5 DCUN1D5 TMED5 ZNF676 MEGF9 UTP11 PRDM5 LPP CDC37L1 KPNA4 FBN1 OTULINL NAV3 CSNK1G1 MAGEE1 DNMT3A KLF8 TRAM1 NEXMIF NAP1L5 RBBP9 SCG3 RFC3 ERG TNRC6B CLCC1 ESPL1 ZDHHC23 DAG1 SHISA9 PPP6R3 VWA3B TMEM167A CNTLN TNPO1 PLXDC2 ACVR1C SLC35D1 GNG12 NNT HELZ AGK SCAI CWC27 HEPACAM2 ST18 NPEPPS FUCA2 MLIP PIGK ALKAL2 COBL UTP25 DIO2 GTF2B SOS1 SH3BGRL CALHM5 LMNTD1 PAK2 MTFR1 BMPR2 ZNF90 TP53INP1 TTC39A CTNND1 TRIM33 MB21D2 YTHDF3 LIPA UBE2N WNT5A CHORDC1 CFAP69 FXR1 MED12L MAK16 RBM4 ARHGAP15 NCOA4 RPRD1B FUT9 PPP1R1C TTC6 DMWD ADAM7 SLC1A2 NRXN1 MOCS3 ZNF550 HYCC2 RAB8B SRGAP2 ATG5 APIP TBCK CD86 TCEA1 NAB1 SLC39A12 TRPS1 PLEKHA8 GLP1R GZF1 MBNL2 PRKD3 JAKMIP2 GASK1A TRIO CACNB4 TSHZ3 KLF3 NBEA HRG GART PPIE TRA2B AMBRA1 SMG6 B2M RANBP3L KCNG3 RGS13 FMR1 PABIR3 SLCO6A1 GABRB2 ATP8A1 PYGO1 WDR44 ASB9 POF1B PHACTR1 CHD9 OLFM3
Column: media-9.xlsx-GENE_all-Unnamed_126
Caption: the total 64 miRNAs identified, 50 had targets commonly predicted by all three software (**Supplementary Table 7**)

Genes (573): ERN1 C11orf71 CDK5RAP2 LRCH1 KLF7 PHF19 CHRNB4 PRRT2 LRMDA AGAP2 ZC3H14 PIGP LYN ZNF488 FAM110A ABT1 KCNC4 KDM7A NSL1 KIAA0040 GRIA4 DNAJA1 HSPBP1 PAFAH1B2 NCBP3 LEAP2 TRMU MEMO1 FTO PPM1A POLE3 SLC9D1 GALNT2 WDR7 JARID2 MICAL3 VAMP2 PLXNA4 TBX1 GTF3C4 OPRD1 INPP5B KCNE4 ZBTB4 NUSAP1 PURB SLC23A2 HYKK ZNF776 FBXO15 WDR82 RRH PCDHGA12 UBE2K CFAP52 TENT5C ST3GAL3 ITSN1 CD247 SINHCAF C5AR1 ARHGAP36 ALG8 ITGA1 SYNM SIRPG TRMT61A TMC8 SERBP1 BRCA1 MID1 SLC38A3 HPCAL4 GPR3 NYNRIN GPR155 GPATCH8 RGS7BP PHACTR2 PPM1B C22orf39 EDA CYP7B1 SIGMAR1 LUZP1 CANX UBE2A F8 HMGA1 SYTL5 CHD3 BAZ2A PPP2R2D PTPA NAA15 ALPK1 POLR3H ROCK2 EIF4A1 RORA CRISPLD2 SCN7A TLDC2 RAB27B EPS8L2 FRYL ASCL1 ATP2A2 KRT4 SLC25A45 ZNF207 AKAIN1 AMER1 ZNF440 PCDHB1 SP2 EPOR NUP205 RNF26 ANKRD33 SOX14 CECR2 DCAF15 SPPL3 SYS1 CD83 GPX2 PMEPA1 ATP6V1C2 C18orf54 COPS7A PFN1 JADE2 TRIM8 SORCS3 PLCG2 LAMTOR1 CACNB1 CASP10 ANKRD29 ALS2CL CPPED1 KCNT1 PPP2R5D THAP3 CSF1R AQP12B ABCC8 WIZ CSMD2 VIPR1 TNFSF4 DAAM2 CCR1 DNAJC13 MAPKBP1 SDAD1 TNFAIP3 ZBTB45 IQCH DOK7 ATXN7L1 RAPGEF6 MAP2K1 TRAF7 PRR15L TNNI1 ARMC9 ZPR1 RIBC1 STK17A KCNC1 CLCN5 ETFBKMT RPRD1A KDM6A CDH6 NOL6 RANGRF EHD1 SMIM3 GRIK5 GATA4 SACK1F PPIF LRP5 ARHGEF4 PMM2 PLLP ABCC4 ATP2C1 VEZF1 CDH17 TMEM184C ZNF81 SUPT3H PRICKLE2 SHISA9 WAC GOSR2 LDHA SLCO2A1 TKT ABCB11 STARD13 RAD51B TTC9 HEYL SPATS1 CEP78 NGFR ISCU BBC3 RAPGEF3 B4GALT4 DOK3 SOX13 OR4K2 CSRNP3 PLD5 ASXL2 BRCA2 DCAF11 ENPP1 STEAP3 SLC39A13 NPFFR1 PCDHGA1 NIPAL4 ALOX5AP RPP30 CACNG5 CSTPP1 ARHGAP32 TMEM127 CEP63 DYNLL2 MPP2 ZSWIM6 COX7A2L SGIP1 VAPA TCP10L COMMD2 MX1 ZNF791 RAD54B CHRM5 RAB28 SLC16A5 LAMC1 IL1RAP GIP SFXN5 EFNB3 VIRMA FOXP2 ZNF33B AP2B1 CFAP298-TCP10L BCAT1 EME2 APOO ARL17A GBP4 UTP4 GLMP FLNA TECPR2 ALPK3 LMTK1 SAMD4B CDH5 ARL17B TMEM108 CYSRT1 CLSTN2 USHBP1 PCDHGC3 MPHOSPH9 PRKN SACK1G BCL2L13 CHRNA7 SFMBT2 STPG3 COX10 GIMAP6 BRD8 PRMT8 THAP2 ZNF519 TSPAN14 CCND3 SRPX2 KMT5B KSR2 HYAL4 TPCN1 ALDH8A1 CAPN6 POLE4 SIDT1 TM7SF2 ETNK2 GNAI1 ICMT ATPAF1 CREB1 DAGLA KCNJ6 ADCY4 RUNDC3A ELMOD3 ONECUT2 SYT14 ABI1 RARS1 CHFR TVP23A TNFRSF8 SCD DCTN1 PTCD1 TP53BP1 FZD3 COL21A1 SLC6A6 RAB21 VWA2 CYP1A1 POU2F2 BSND MPP7 ABHD4 ZBTB20 SPECC1 MTDH DNAJC27 ARG2 NOMO3 IPCEF1 ZNF445 CFAP92 HIPK2 THADA CFHR3 TK1 MUC3A SEC61A1 NLE1 PPP1R3D ZFAND2B TMEM222 FXYD6 ESPL1 SSPN OR10K1 FAM219A SEMA4A SYMPK PIEZO1 PDCD1LG2 TCEANC2 CNKSR2 OLFML1 TNFRSF21 PDK2 PCCB GUCD1 UHMK1 ANKRD46 FKBP1A DYNC2H1 LDOC1 MLXIPL C16orf78 AKIP1 PCDH7 COX15 SACK1A GPD1L IFNAR1 TMEM132D XCR1 PAIP2B WBP2NL DEXI POLR2C RPAP2 ERBB3 SLC2A5 EHD2 DYM TRAF3 POU2F1 EPN1 SLC9A6 RHBDF1 ARHGEF40 YLPM1 NFATC2IP SLC45A2 ZNF248 STAT1 HIC1 MIDEAS STOM PEX2 TRPC7 SLC43A2 ZSCAN30 IKZF4 EMG1 FBXO44 SRGAP1 RUNX1 KCNG4 LRRK1 FARS2 KDM4B HHIPL1 CCR5 SPRYD4 TOM1 MAPK8IP3 GNAZ CETN3 SYNGAP1 SMCR8 SLC13A2 TEK ZNF606 CFLAR ACR RBIS ZNF395 SLC39A9 RBM33 POLR1D NRDE2 UBALD1 NAB2 CACNA1B FBXO10 SMAD2 GSTO1 SV2C ARL5B BAIAP2 NMUR2 NRM RNPEPL1 CLIP3 PLAAT4 SLIT2 UBOX5 NDC1 AEBP1 KRR1 KLF6 SIRPB1 ARF3 PDPK1 BCL11A KDM8 CHST12 SHISA7 SCML4 TMEM223 ANGPT4 CDH8 MLYCD MMP14 GMIP HAP1 TBC1D22B COMT ENTREP2 TMCO1 CLK3 CRADD DOCK10 COA3 TSC1 SRP68 CYP4B1 KANSL1 MYLK3 MS4A12 KYNU ZNF646 RNF7 SLFN11 XPNPEP2 SIRT5 PCDHGC5 USP6 NCKAP1L DNAJC10 TMEM106B PSKH1 FBXO48 BTG4 CAMTA1 KCTD7 MEX3A PPP1CB NXF1 KCTD20 MLC1 ZHX1 C1orf35 KRT80 ERI3 REELD1 KLF14 MRPL30 CRB2 HRH2 RAC2 EDEM3 DCN PPFIBP1 TXLNA NIT2 MAP4K1 ZNF672 OR10H5 HECTD3 RRM2B ATOX1 TRIR TRABD2B FCRL4 MTO1 ARMC6 ZNF76 U2AF1L4 CRY2 SGMS1 KLF12 TRAK2 ZNF85 CDR2L SNX3 ICOSLG GPAT4 GRIN2B SNTN SAMD12 SATB1 TSPYL1 RPS6KA2 ABCB8 TPRG1 PHACTR1 DRC12 CYP2S1 TTLL5 ANP32A STX18 CIMAP3 RAB11FIP1 ETHE1 TPP1 AFF3 PRKACB SPTSSB PDX1 DYNC1H1 FGFR1 NOS1
Column: media-9.xlsx-GENE_all-Ov_miRNA_EV_43
Caption: the total 64 miRNAs identified, 50 had targets commonly predicted by all three software (**Supplementary Table 7**)

Genes (637): NUDT3 KMT5B NFATC2IP TSPYL1 PDX1 PEG3 PDE3B BRCA1 PRUNE1 PCDHB7 TRIR FAAP20 BRD8 LMBRD1 BTBD7 SEC24A MAN1A1 CYCS MARCHF6 EPG5 TAT ASAP1 MARVELD2 INTS14 ARK2C LRRC58 NUP93 CYB5A ZFAT ROBO2 TMEM255A TCP10L CREG1 CCR5 PHACTR4 NUB1 ZBTB26 SPRTN DET1 YTHDF3 KDM7A CZIB SFTPA2 ASXL2 ANKRD50 STAU2 MAP3K13 FAM241A PCNX4 STK17A KCTD18 CASP2 N4BP2 CCNT2 CRY2 SYPL2 TXLNG RPP14 INTS6 PREX2 CNGA3 ARID5B PPARG KIF2A ASCC1 RBM5 LRRC8B AK4 PATL1 AKR1E2 CPPED1 GLB1 ATP6V1A NLGN3 PKP4 NEK9 PTBP2 HDAC9 GRIN2A SDCBP ZNF562 YME1L1 PDE1C SLITRK5 RAB5B ADAM28 B4GALT5 CRISP1 CAP1 E2F7 MAGI1 TECR LDLRAD1 SLC1A2 LLGL2 PPP1R1B PPM1E ZNF341 FLRT2 DNAJC10 RAD23B SAMD4A ARHGAP5 PABPN1 GPRIN3 AK2 SENP1 ARL2 POLR1A CXCL5 ANKLE2 PPARA RTTN RAB3D TICAM2 CDC42 BIRC5 STAT1 POU2F1 RIMS2 RNASET2 ARL5B GABPB1 CTTNBP2 OTUD4 PPP1R12B SYNJ1 ABCB11 DEPDC5 RHBDF1 TKT ZNF440 CACNA1E PFKFB2 SPACA9 WAC TTC7B TOGARAM2 IL18BP ZNF41 TBL2 DCAF11 PFN2 TMEM221 EFR3A SMCO1 RAB3B EVX1 MAPK14 ABHD4 CIAO2B RNASEK IFNAR1 ZNF124 NUFIP2 RUNX1 TFCP2 BSN OCRL RNF144A ZNF208 CUL2 MAP3K1 INPP4B OSBPL8 RARS1 UGCG TRAF3 GPX2 LETMD1 TM4SF1 POLDIP3 RBIS AP5S1 MXRA7 STRBP HYKK GINS1 DMC1 MCTP1 RIMKLA VAV3 THAP3 ANK2 PTGES3 UBN2 PPP4R1 PDPK1 NRSN1 KHSRP C6orf136 NSFL1C MISP RBM33 CHD3 KRT4 TREML4 GGA2 RORA DRAM2 PPP2R3A CHST9 NUDT21 IGFN1 TRPC7 LATS2 CFLAR SCN7A SSR1 ADAMDEC1 DAAM2 MYO19 SMAD2 TRIM44 LTN1 EFHD1 GNB1 IKZF4 TNIK NTRK3 GABRG1 SPTSSB MLH3 ZKSCAN8 C9orf85 BAG6 KDM3B HYAL4 BATF3 ME2 PRR27 RBM41 SLC8A1 TM2D1 INTS8 SLC22A11 USP9Y SLC22A7 S1PR1 RPS6KB2 NBPF4 STOX2 SNX3 NUDT9 PPIP5K2 DUSP28 TIRAP TNRC6B NOSTRIN UHMK1 MRPL19 KLF9 FKBP1B ENPP6 TSG101 CACNA2D1 COX7A2L CLOCK NCCRP1 CPT1A KCNK10 TRABD2B FAM78B DRP2 FAT3 ADAM10 ARRDC4 TMEM127 FOXP1 KDM6A ITPRIPL1 PCDH9 CSH2 ERMN KLF14 FGFR1 INO80D FAF1 COG6 CSRNP3 DESI2 THAP1 EPHB4 AMPH AFAP1 SAMD12 UBE2A N4BP2L2 MSRB2 ZDHHC21 KCNQ3 VCPIP1 ELMOD3 WDR7 GYPE FGF13 GNS SOX4 ACER3 MPP7 SMYD5 IRAG1 FAM53C MTMR9 FOLH1 EIF4E3 CATSPERE INTU SYNGR2 TAP2 MBNL2 COIL SLAIN2 RAB21 ZNF426 FSTL4 KLF8 ZNF436 PRDM5 KRT77 IL17RE EIF5A BRD10 CAMK4 LRRC27 MX1 ADGRL2 PRDM11 USF3 ILDR2 CHD6 IBTK RASGRP1 ZNF850 FGF14 PLCE1 KCNJ6 CCDC39 LOXL4 TMUB2 MGAT4C STAG1 CNTLN ZNF142 MRPL13 CCDC122 MICAL3 CTAGE1 YY1AP1 MTHFD2L ZNF35 NUCKS1 SACK1F CFAP68 APOO ZNF880 IPO8 BBOF1 NBPF3 NCBP2 KLF12 TNR RBM24 CAMTA1 RUNX1T1 SMARCA5 EDEM3 DIS3 C3orf70 MANEA GSTO1 SUMO1 DOK6 KPNA4 RPAP2 FCRL4 SPPL2A BNC2 NF1 LPP TMEM184B BRCC3 MPST PPM1A ALKBH3 PURB RAB6A AKIP1 CYP3A5 MCM9 BACH2 GPATCH8 CEP78 WDR48 SPRY3 EMG1 UVRAG CCDC6 AHCTF1 MYOZ3 VEZT MTMR7 ZNF787 LNX1 PCDHB16 MARCHF8 NUTM2D SMIM43 ITGA9 PFKM PRKD3 NCOA4 RYBP NRF1 CLK3 DUSP1 COBLL1 ZNF618 ZNF846 LHX4 ZNF487 XCL1 ZNF154 CLIP3 KIF5A SYT1 RIMOC1 TOR1B MRRF FBXW7 CDH13 OLFM3 CEP85L MLIP SLC1A6 GRIN2B DOCK9 NFIA TNFRSF21 PRKD2 DPF2 ZNF66 TTC9 ZNF660 SPTLC3 NOTCH2 DMTF1 NOTCH2NLC SACK1A GIP LRRC57 ECM2 ZNF181 CENPO TANC2 MAP3K21 RAB7A CCDC38 EFCAB14 FBXO36 IL16 OLFML1 ZNF599 RPL5 ABCB5 FLNA TNFAIP3 HEBP2 CNBD2 PIAS2 SLC35A5 PLEKHA3 TM7SF2 PTCD2 CLEC12A NCKAP1 SULT4A1 GRIA4 ITGB1 SFTPA1 KMO ZNF585B KYNU ZNF207 GP6 MRPL42 KCNC4 GPC2 APBB2 CD247 DDX10 EIF3H SLC35B1 USP15 TMEM80 WDFY4 ZC3H14 TFEC GNAI3 HOATZ MSL2 ZNF584 PPP1R10 FBXW2 HYDIN KATNBL1 GMPR2 SEMA6A KMT2C PDE4B GRK3 KANSL2 THRSP ABI2 WNT2B XKR4 RIPOR2 POLR1F MYPN SLC2A1 ONECUT2 ERO1A ZNF233 CD226 PTPN23 SNF8 KCNJ9 TEAD1 ITPRID2 WNK3 SATB1 ARID2 CD80 SCAI IGSF10 GAS2 KDM5C HNRNPL ARL1 ATP7A VMA22 TRIM45 DTNBP1 KIAA1549 PBOV1 KSR2 TMEM41B NCAM1 KLRD1 C8orf48 VWC2 NEUROD4 MTAP TMED8 ABCC12 ASAH1 CD83 NR2C2 EPS8L2 LAMC1 ADAM23 CADM2 CHI3L1 ANKRD10 TMEM117 ZNF286A TM4SF20 ZNF606 ANTXR1 USP47 C6orf89 ZEB1 TMOD4 ZNF362 PIGN LHX1 ACACA ZNF561 CALM1 MSRB3 LRRC28 HNRNPA3 NKX2-1 MEF2A CKAP2 ACBD4 GBP6 RASAL2 MGAT5 LSM3 GRM5 IL6ST VSTM4 SMAD3 YPEL5 PELI2 PLSCR1 ITPKB ATOX1 GDI2 GOLPH3L ACOT7 PLA2G2C NAALADL2 PTPRB PHF20 TBCD SHISA9 PAWR LNPEP AIDA HSPA12A ABI1 ELK3 ZFAND3 ATF2 DDX17 MIER1 RFLNB PPP1R3A IGF2BP1 ITPRIPL2 GUCY1A2 UBQLN2 HCCS OSR2 ARHGEF6 CD209 ACAN PEX19 TMEM25 KAT6A MAD2L1 MTMR10 BBX TMPRSS12 PRTFDC1
Column: media-9.xlsx-GENE_all-Unnamed_128
Caption: the total 64 miRNAs identified, 50 had targets commonly predicted by all three software (**Supplementary Table 7**)

Paper: PMC10245807 (part 13 of 20)
